Paper: PMC12630347 (part 3 of 3)
Source: Rummagene, which extracts columns of genes from supplementary tables. Genes are given as human symbols even where the study used another organism, and not in the table's order.

Column: mmc1.xlsx-EEC_PYY-Unnamed_0
Genes (651): MTCL3, KHDRBS2, SLC1A1, TTC28, CYYR1, ENTPD4, CACNB2, TMEM108, FRMD5, SGSM1, MAFF, DPCD, CALM2, PRDX2, DEPP1, CPSF6, CEMIP2, VKORC1, HOXC4, XKR4, SYT1, GFRA3, APBA1, TENT5A, RBFOX2, DHX40, RCOR1, PRDX4, PLAG1, SYT7, CALB1, HECW2, HIVEP3, FGF12, FAM171A1, PDE7A, TESC, SUSD4, ADCY2, MAML3, FAP, ALDH2, PKIA, FRY, CACNA2D1, B4GALT1, GNAI1, TSPYL2, ARFGEF3, SARAF, F5, PACRG, SAMTOR, DSCAM, TPST1, DNAJC5B, NEUROD1, NKX2-2, SIDT1, GNMT, KCNB1, IMMP1L, MYO5A, ADAM28, SLAIN1, KCNMA1, RGS17, KRT18, KCNJ3, ARHGEF38, ZNF521, ZNF638, TMEM123, KDM5B, IFT20, TFF3, FAR2, CTSF, SORT1, USP18, SLC9B1, SLC25A36, GNAZ, PARP1, ITIH1, KIAA0408, PCNX2, ARX, PTPRN, TRPC1, TTLL7, PYGL, PLOD3, FHL2, ACYP1, ALS2, GNAI2, YPEL5, GPR160, ELOVL5, MTSS1, PTPN4, ZBTB20, FAM219A, CELF6, SCAI, SSTR5, TNKS, CYP27A1, MAN1A1, FBXO10, LYPD1, ICA1, CPEB4, TMED8, PAPPA2, PAX6, ARMCX2, SAMD12, RPS6KA5, ATP6V1B2, CTNND2, MAPRE2, BTG3, CTNNAL1, DECR1, SSX2IP, KCTD8, CNBD2, SCN2A, CYRIB, ZNF608, PBXIP1, SYT14, STMN2, CA8, TMEM106B, LRRC8B, TANC2, TSHZ2, HACL1, ZHX3, ERLEC1, CNPY3, CRELD1, JAZF1, TSPAN5, EMC3, SCIN, DUSP10, SMAD9, CASZ1, ELAVL4, CTNNBIP1, TSPAN3, DAB1, PDE10A, N4BP2, SLC16A10, BIVM, TULP4, NR3C1, CCDC138, ADAMTS6, TEX2, FAM168A, TUBB2A, KLHL7, LDLRAD4, CACNA1B, AUTS2, RBP1, CFAP43, GALNT10, HINFP, VEZT, RNF138, XBP1, BCAS4, KLF12, FAM89B, EML5, INA, PHF20L1, BEX3, DYNC2H1, CCDC181, RCAN2, ERC1, GNG12, CHGA, HDAC2, NRXN3, RAB27A, CUEDC2, NFAT5, GPX3, SDF2L1, MLF1, GADD45G, LAPTM4B, MLN, SUCNR1, COG7, TTBK2, UBASH3B, FOXA2, AP2M1, PDZRN3, SEC62, KCNT2, NBN, TFPI, RRAGD, STK3, PLCB4, VPS13C, GABBR1, KCNH8, HOXC6, SMARCA1, EML6, PREPL, SIK3, ARL6IP4, LPGAT1, UCP2, SNX1, DNM3, GRK5, PAM, SIK2, GAMT, ABI2, PROX1, ARG2, CTSZ, TMEM131L, TRDMT1, IFT74, CFAP36, PTPRJ, GLB1, PLK2, CCPG1, ADGRL1, PAX5, MAML2, BNIP3, CDK14, HERPUD1, KLHL32, DIRAS3, MEST, TTC3, AGT, APPL1, COG2, RNF128, BICDL1, TMED3, PELI2, PLEKHB1, CNN3, LRMDA, SCG3, JMY, DMD, INTS8, CCDC88A, SSBP2, MPP2, NAT14, FSD1L, RAI2, CNIH2, NRG1, CPLX2, SLC39A11, CBFB, FKBP11, MRGBP, CAMTA1, MISP3, PPIB, IFT57, USP51, DGKH, CAPN10, TTC21B, TRIM9, SDC2, CELF3, KPNA3, HOXB3, SIL1, ZC3H6, ACLY, REP15, HOXB8, PIGX, TERF2IP, TCEAL9, CACNA1C, REV3L, GPRC5C, SLC35G2, TP53I11, EVL, KCNH6, SLC25A30, AP3M2, ELP4, CARMIL1, ANKRD6, CHD6, JADE3, SORL1, GCLC, CD59, STXBP1, ODF2L, SRPX, GNG4, SLK, FAM20C, PLCB1, STX2, NUCB2, AP3B2, HACE1, LIMCH1, SMKR1, CRACDL, TTC39A, MYH10, ZDHHC2, TMEM163, TNRC6B, SCOC, SEC24D, PKNOX1, ERO1B, MAP1B, ERI3, STXBP5, NRSN1, GKAP1, EML1, SULF1, PYY, GPRIN3, STOX2, VIM, SMAD5, ECE1, MCTP2, ENPEP, SCGN, MAPK8, DENND2B, ENPP4, MCF2L, CAMK2N1, DYNLT2B, ELL2, PHLDB2, GUCA2A, FAM222A, ZHX1, SORBS2, PDE4D, DIXDC1, PLCL2, RGS7, RND2, PHIP, RHOB, SRGAP2, DNAJC24, IGFBP5, GOLGA4, LRRC24, MANF, NR4A1, XPR1, TSHZ1, RFX6, SCAMP1, ATRX, WFDC2, PHF21A, MYEF2, ENPP5, ARMCX1, AHI1, TMEM9, ZC3H12C, UNC80, CARHSP1, MAGED2, SLC22A17, LHFPL2, SNURF, NME3, DNAJC3, NEBL, SMC5, BHLHE41, PCNX1, PPME1, MDK, CHD7, ETV1, MACO1, NBEA, TAMALIN, ULK2, SECISBP2, NEURL1, ENOX1, RAP1B, SPIRE1, DEGS1, KCNMB2, SRSF11, RAB3C, MARCKSL1, L3MBTL4, MMGT1, CADPS, CITED2, DTX3, NSD3, SLC5A1, CXXC4, PSEN2, SERPINE1, ST18, GNAO1, PHF3, FLVCR2, VWA5B2, RBMS1, TNS1, BBX, FNDC3A, GALNT13, QPCT, TIMP2, ARL13B, SLC18A1, HOOK3, SLC60A1, VGF, RRBP1, PWWP3B, ABAT, MFAP2, FKBP5, FFAR2, ABHD14A, HOXB4, GRPR, DNAJC12, TAGLN3, TOX3, ALG5, PTBP2, ATP6V0B, PCSK1, GNPTG, LRRC36, EBPL, ADH1A, CNR1, TRIQK, LRP11, PCSK1N, KLHL13, VGLL4, MAP2, KCTD9, GNG2, ACTL6B, CDS2, CCK, HOXA9, SH3PXD2A, SUDS3, FYN, SSTR2, FRMD3, TMEM51, MYRIP, FAM174B, SCAMP5, RUNDC3B, PRKAR1A, SELENOM, TOGARAM1, KCNB2, MARCHF8, SP4, RIMBP2, DDC, ETV5, ARL3, PDIA6, CD276, SMPD3, UNC13B, SLC7A8, POGLUT2, PDIA3, KIZ, ITGA1, HES6, ELAPOR2, CACNA1A, PFN2, SYN3, SUPT3H, FEV, ELAPOR1, RUFY3, FBXO32, FAM204A, ITGB1, IRF2BP2, ZKSCAN1, TOX, JUN, ARMCX3, AFF3, MBIP, RBM26, SOX5, FBXW11, KALRN, RAPGEF4, CRYBG3, RUNX1T1, XKR6, SMOC1, FGD6, ENAH, RNASEK, SLC7A1, LIN7A, ISL1, ARMCX4, PTPRN2, MADD, PSIP1, PRODH2, PARD6A, RADX, KLF7, ST3GAL3, UCHL1, GPR119, HMCN1, RIMS2, MBD4, MGAT4A, CLTRN, INSM1, HECTD4, PCLO, LGALS2, FER, GSTM3, FAIM, GRIP1, B4GALT6, REEP5, RALYL, SOX4, HOXB9, ACSL3, AGTR1, ATP10D, SMOC2, FTO, PTOV1, GGA2, FABP5, SLC19A2, GCG, SEMA4D, SNAP25, CRYBA2, SLC38A5, HSPA5, HCAR2, HMGN3, RFX3, CAB39L, SCMH1, PLCXD3, CERKL, PHC2, OSGIN2, SERPINI1, CEP83, SH3BGRL3, MRPS35, SYNGR1, VAT1, CPEB3, HEPACAM2, TACC1, SND1, ATP13A2, GSTZ1, SSBP3, PIAS1, EMC10, CHD3, PNISR, GUCY2C, TM4SF5, FXR1, HECW1, WNK3, GRAMD1A, SDCBP, GMCL1, SCG5, POMC, ARF5, PPP1CB, LEMD2, PFKP, KIF12, SPCS3, RAB26, TIMP3, CDA, AFP, CEP170, ABCC4, WWP1, SCG2, NPDC1, SLC7A14, CPE, MLXIPL, RCAN3, SLC35F3

Column: mmc3.xlsx-Stem_cells-Unnamed_0
Genes (144): SPINK4, KLF10, MDGA2, SLC10A2, RALYL, FRMD3, NDUFB9, S100G, SGCB, CDCA3, PRSS23, GPR63, LGR5, PRKAB2, RHOU, DGKH, HERC6, KCNMA1, TFRC, IER3, PLAC8, SLC9B1, RALGPS2, REG4, HEPH, PRKD1, CKS1B, NDUFS8, DCDC2, PLPPR1, DUSP2, BIRC5, ALDH1A1, PTTG1, CTH, CDK14, RTP4, FABP7, SORCS1, PLCB4, GALNT13, IDH2, SLC51B, IFI44, ZFP36L1, MACROD2, MRPL4, GSTO1, FAM162A, OBSL1, ROBO1, TSPAN33, AFF3, NSFL1C, CSGALNACT1, PDZK1IP1, MIEN1, CDKN3, CHGB, KCNT2, BHLHE41, THEM4, SOWAHA, ARHGAP24, GPNMB, TMEM256, HR, UBTD2, UNC5C, DAB1, NTM, CHRM3, ATP5PF, IFIT3, GALNT18, TWF1, OCIAD2, CTNND2, ST3GAL5, PDLIM4, NQO1, DNM3, FMO4, HSD11B2, SLC6A14, GMPR, GSTP1, GRIP1, EPHB3, SP110, LAMA3, SLC34A2, OLFM4, NPDC1, H1-4, KHDRBS2, PCK2, KLF12, CA1, SEMA6A, CSRNP1, PIGR, CACNB2, SIDT1, CD44, S100A9, ZFPM2, CCNB2, CELF2, FNBP1L, S100A8, NWD2, GET3, NCKAP5, NHS, SPTSSA, SMPDL3A, LRMDA, MKI67, CCL25, RPS27A, FRMD5, CADM1, DACH1, PRKAR2B, CACNA2D1, CCNB1, LIMCH1, CISD3, PDK4, FAM89A, HOMER2, BNIP3, RNASEH2C, CDC20, STK10, SAMD9L, LRIG1, CHGA, CACNB4, AKR1B10, ANXA4, PTPN14, TF

Column: mmc3.xlsx-TA-Unnamed_0
Genes (153): ABLIM1, GLRX, LRRK2, PIWIL2, MX1, SLC33A1, DNAJB1, OCIAD2, FRMD3, SOWAHA, EGLN3, SLC9B1, KLF8, RASA2, CPNE8, KCNC2, AKR1B10, ST6GAL2, IFIT3, CA8, GZMA, L1TD1, IKZF3, SEMA6A, DNM3, RTP4, VEGFD, SIPA1L2, GRIP1, DCDC2, TM4SF5, OSBPL6, S100A1, SOD1, ENPP1, UBTD2, CKAP2L, THEM4, MSC, ALDH3B1, KCND2, NFKBIZ, BLVRB, GALNT13, TMTC2, NWD2, SPTBN2, CHGB, ARHGEF38, HIF3A, PDZK1IP1, CBY1, SP110, CFAP65, NPDC1, RPS27A, TOX3, IFT57, AGR2, PLAC8, IFI44, GNMT, ETV4, NRG3, PDK4, KLF12, IFI44L, BHLHE40, TMEM223, HS6ST3, KCNT2, EFNB2, HERC6, GPC6, S100A8, VIM, TWF1, UBA7, AKR1B1, WWTR1, CES1, GALNTL6, EDN1, IL1RAPL2, HR, ANPEP, S100A9, CDC20, SMPDL3A, RRAGD, PIGR, ALAS1, CA1, FABP7, IFIT5, FN1, TCIM, TMEM256, LAMA3, SORBS1, MACROD2, RORA, FAM110B, ALDH1A1, SLC28A2, PIR, CTNND2, SPIDR, KCNB2, MYO5A, TFRC, CPNE2, MUC1, NQO1, GLB1L, MDGA2, SLC34A2, NSFL1C, SLC6A8, FGF13, FYB1, CACNB2, CD44, LIMCH1, H1-5, HOXB4, DOCK11, OBSL1, KRT18, TAC4, CPM, OLFM4, GALNT18, UPP1, SGCB, REG4, MARS1, CXCL9, BNIP3, GSTP1, HMGA1, EPSTI1, GPX2, KHDRBS2, STOM, IFT81, GSTO1, KRT17, RAB11FIP1, PNKP, MS4A13, CDKN1A, STK10

Column: mmc3.xlsx-Early_AC-Unnamed_0
Genes (206): ALDH8A1, DNM3, GALNT18, GRIP1, SLC6A8, SESTD1, CAMK1D, CES1, FOSL1, NOX1, RGS7, PCBD2, KLF10, ST6GAL2, CLMP, NPDC1, OLFM4, IFIT5, HR, GCLC, ART3, ALDH2, RASL11A, SLC51B, EPHB2, NAV3, OLFML2B, RTP4, MAP3K14, ITM2A, DUSP8, PIGR, MVD, DDAH2, CHP2, FRMD3, PLCL1, RALYL, LGALS9, BNIP3, MCC, MYO1B, UBTD2, LCP2, SLC7A11, KHDRBS2, MYC, TFF2, TMEM256, CRACD, SLC51A, HK1, PLCB4, EPHB3, WWTR1, SUSD4, LGR5, TFF1, IER2, IGFBP5, SRXN1, LAMA5, CARHSP1, TNFAIP3, TRIM16, EEPD1, UPK1B, GCA, FHDC1, ROBO2, S100A1, PLAUR, GNG12, GSTO1, AKR1B10, SHB, SIPA1L2, TSKU, TNFAIP8, MMP28, EFCAB8, UGCG, SLC14A2, TNFSF12, LAMA3, GSTP1, NSFL1C, CCL25, CACNB2, TWF1, PIR, AKR1B1, NTS, TOX3, LAMC2, PLAC8, NWD2, MDGA2, PDZK1IP1, HBEGF, EGLN3, CXCL17, PRCD, NREP, SOX9, CDK14, CA1, ALDH1A1, RBKS, UBE2L6, CRY1, BHLHE40, TFRC, RRAGD, AQP8, FABP6, EDN1, PLPPR1, THEM4, RNASEL, DENND5B, GLRX, SLC6A14, HOMER1, GALNT13, ZBTB7C, CTNND2, GCLM, BLVRB, GPRC5C, HSD11B2, FABP7, MID1IP1, FAM3B, SOD1, APOM, CTNNAL1, TECPR2, NCKAP5, IFFO2, SORBS1, FMNL2, PRSS8, IFI44, CA4, SYNE2, PER2, ST3GAL5, SFN, GPR37, RAB11FIP1, UNC5C, PHLDA1, IGF1R, ACTN1, MIDEAS, PLA2G3, NEDD9, NQO1, SORCS1, FBXO27, PLPP1, RORA, ADAM23, PDZRN3, SP110, TXNRD1, NSDHL, LDLRAD4, PIWIL2, ZFP36, ABCC3, MVB12B, PLEKHG3, HOMER2, MRPL4, PRKD1, SLC7A1, ANXA11, MYCN, TIMP3, OCIAD2, PNP, TMC1, VEGFD, JUNB, MEGF9, SLC16A7, TNNI1, CACNB4, TP53I3, TXN, PCSK7, BAMBI, LRRK2, S100G, OASL, BHLHE41, SEMA6A, SCPEP1, KCNMA1, ST6GAL1, MTTP, STK10, SLC34A2, MIEN1

Column: mmc3.xlsx-Intermediate_AC-Unnamed_0
Genes (711): EEPD1, MDGA2, PLPP3, TMEM223, MYO5A, DDIT3, DBI, SLC6A8, HK2, ITGB6, NR3C1, ASB15, UFD1, RPH3AL, LMO7, TENT5C, SPECC1L, CAPG, MXD1, PHLDA1, PTPN13, GNA14, RALGPS2, SLCO1C1, TKT, CATSPERZ, FZD7, ADGRF1, DNAH7, CBLB, GJB5, RASL11A, EDN1, IDH2, USP36, METTL23, TUBB6, ASXL1, LPIN2, LMO2, PLAUR, DUSP16, GPR37, SMPDL3A, GSDMA, XPNPEP3, SPSB2, CADPS2, ARL15, ABTB2, MRPL28, ZNRD2, NDUFV2, THEM4, TMEM82, NUDT22, FAM3B, HK1, DHRS11, BHLHE41, ZRANB1, IAPP, PWWP2B, CCDC160, DNM3, PITPNC1, MS4A13, UNC5C, FKRP, SCMH1, NFIL3, NQO1, RMND5A, ANKRD6, SIK2, RSAD2, MRPL24, ANXA4, MGST3, NCKAP5, AQP8, MYLK4, BAX, IFI44, SRA1, S100G, ITGAD, NDUFB4, BZW2, OASL, ALCAM, CLMP, CCNYL1, ELMOD3, TUSC2, UBTD2, SLC26A4, RASSF8, KCND2, SPTAN1, REL, NUDT2, LRRK2, TGFA, MISP3, ITPKC, CCND3, KCNK12, MANBA, SFN, NANS, CLIC1, PSMD7, CTTN, TWF1, SNRK, SLC25A10, ALAD, MYLIP, GJB3, NSDHL, TMPRSS2, GTF2IRD1, DENND5B, NTAN1, VDR, TMIE, EPC2, LGALS3, SULF2, GINS1, DSEL, MUC13, FRMD6, MACROD2, EIF2AK3, HBEGF, IFIT5, SLC51A, TRIM16, BDNF, FABP7, HTR7, YIF1A, ADNP2, AK7, GPC1, PRDX1, PSMB3, BLVRB, AKR1B10, SIPA1L2, EGLN3, IER2, THRB, BRD2, MRPS10, ARFRP1, NEDD9, TP53I3, PTPRG, JAK2, PDZK1IP1, WASHC3, SGMS2, PHTF2, ZNRF3, VPS25, MDK, PLEKHG6, CMAS, MYO18A, SLC38A3, PIR, DOC2A, NOX1, FRMD3, L1TD1, BACH1, TIPE2, ALDH2, JUN, TXNRD1, MRPL43, FOSL1, RAB11FIP1, HYAL1, PEX11G, GRHPR, FAXDC2, TIMM50, BAIAP2L1, DEPP1, PPP1R13B, LAMA3, ATP5PF, ZFP36, PDZD11, LAGE3, CGNL1, BCAP31, CCDC190, PCLO, FGF13, OSBPL8, LCP2, PGM1, ZMAT5, CHCHD10, LAPTM4B, GALNT18, EGR1, MYG1, CTNNB1, FAM20C, ZBTB7C, PPIH, EFCAB8, CTNND2, TEC, ZHX2, SPAG1, DTYMK, SCIN, STK39, TBC1D1, POLD4, RORA, SEMA3D, CEP85L, CTH, WDR83, ACSF2, EIF3I, SOD1, CISD3, MUC1, MAFF, UBE2L6, ABHD4, SCG2, TJP2, IL18, CRIP1, NDUFA9, FILIP1L, SLC7A1, AGMO, PCF11, EFNA5, SNX8, ATP5MC3, EPHB2, HIVEP2, ARRB1, ITGA6, MYRFL, LSMEM1, PSMB1, NBEA, POMP, CHCHD2, MTX1, EMC9, DUSP3, TMEM139, CALHM2, SPTSSB, ETS1, RNLS, GOT1, ENPP3, IRF8, ATF3, DDAH2, PTPRN2, RRAGD, PDLIM5, RDH12, ANKRD29, CDKL5, AGRN, ABCC1, CD55, TOX, NDUFV1, PER2, BCL2L11, SUCO, CAMK1D, GM2A, WSB1, RIPOR2, IFNK, NDUFS8, SEMA5A, TPPP, EHD4, EGFR, RIOK3, JADE3, RNASEL, AKR1B1, MVD, NUDCD2, NREP, SORCS1, CDA, EPB41L2, PRDX6, ST14, IFRD1, PRR15L, B9D1, PGD, HIGD1A, MMAB, SNX10, PLAC8, G6PC3, CARNS1, ZSWIM6, NT5C, TNFSF12, MRPS25, XAF1, NDUFS7, SLC51B, VCL, FKBP2, PAQR3, TMEM208, FMO5, ARID5B, SYT14, OCIAD2, ELK4, FHDC1, RESF1, STMN3, MVB12B, PRUNE1, GLRX5, ZNF318, OAF, SLC7A11, VEGFC, ATOSA, IGSF3, NPAS2, VLDLR, FAM32A, FUT9, COMMD7, GOLGA1, RPS6KA1, ARL4C, APMAP, VEGFB, PARK7, CPS1, LZTS3, ARPC3, SOX9, ETV3, EFNB2, RNF19B, ABCA1, CCL5, RHBDL2, MID1IP1, ATXN1, S100A6, UBASH3B, GRIN1, BIRC3, PEAK1, ZFAND2B, FDPS, CHP2, GCLM, MEGF9, CAPNS1, ME1, TXN, ACAT2, ENC1, MRPS18A, ERRFI1, GOT2, FAM76B, GNG5, GJB4, NTS, CHSY3, PLXNA1, GSR, CSRNP2, CALCOCO2, PLA2G3, RTP4, HSH2D, ELL2, ATG4C, IL38, LAPTM5, ZNF280C, MIEN1, ANKRD42, RBKS, RND3, CPNE8, CRB1, ST6GAL1, SLC26A3, HECW2, GPX2, MYH10, APOM, PTGR1, NR4A1, S100A14, CREM, MPC1, CPQ, HOMER1, NMRAL1, ETS2, DCTN3, CIB2, YWHAH, NAV3, MEX3D, TNFAIP3, IRAK2, CA3, AP2S1, HAUS6, BANF1, WWC1, BTG1, PPARGC1A, SRXN1, NPDC1, MRPL4, MMP20, NAALAD2, KIF27, NENF, KDM3A, HMGA1, TES, GPR65, TMC1, PSME2, ATF7IP2, SUSD3, RBBP6, CSGALNACT1, DCDC2, LRP8, COQ6, PLA2G10, G6PD, CBR3, LARGE1, RAPGEF2, RALYL, ERGIC2, IVD, PLK2, NAXE, RGS7, PSMB6, WDFY3, TGIF1, CA1, VEGFD, TALDO1, KRT8, PPP1R10, ELOVL1, KLF10, PNPLA2, QTMAN, MAF, ERO1A, ABHD11, GLRX, SGTB, CHCHD6, NFKBIZ, PCCB, DHRS9, LRRC75B, TBCB, CES1, CEMIP, PFDN6, ASPH, FNIP1, MYO1E, LRRC8B, KHDRBS2, RIOK1, ENPP2, PAQR5, PAPSS2, AIFM2, SERPINB1, KCTD8, NSFL1C, DUSP2, FTL, TMEM126B, VPS29, EIF2B4, SIAH1, JPT1, PLIN2, CRIP2, TRIB1, HIC2, MMP28, ANXA13, SERINC5, ALAS1, GSTO1, TSKU, PLAAT3, CCNL1, SDHC, ZBTB35, PTPRR, SLC9B1, KAT14, SDHB, EPSTI1, OXR1, ABCC3, SUCLG1, HSD11B2, BNC2, ALDH1A1, CADM1, IL37, NDUFA8, FER, MAML1, SIRT1, ARL6IP5, NDUFB9, NUDT5, GMPR, ACTN1, FMNL2, GGT1, LDLRAD4, EBP, KRT19, VWA7, GSTP1, ADAMTS17, SMIM20, SLC11A2, SEMA7A, COLQ, CRY1, NDUFC2, SLC6A14, NFKB1, THADA, PPP1CA, GRTP1, PRCD, ATP5MF, RRP15, MCM5, CCS, ABCC5, NUDT7, FAM162A, SRP14, TUFT1, GTSF1, EIF2AK2, SYNE2, ACOT13, MAST4, OBSL1, ZBTB43, TMEM160, NDUFA13, KCTD15, EGR2, PPP3CA, MX1, LAMC2, MPC2, GPCPD1, UVRAG, SNX9, NDUFB8, ESD, SNIP1, MGAT4A, DGKG, UPP2, RIMS2, TIAM1, CXCL16, NR2C2, MSC, WNT9A, TRAPPC1, TOX3, S100A1, DPY30, ROBO2, CSRNP1, NDUFS3, LRRC8D, MRPL21, TBC1D9, FLRT3, UBE2H, SRF, RNF103, FBXL7, RAB31, RCN1, SCPEP1, CARD19, BPTF, BNIP5, CCN1, APOB, APIP, CDPF1, MTCH2, TMTC2, PRSS12, TFRC, ST3GAL6, MRPL55, ST6GAL2, PLEKHO2, RBP5, B4GALNT1, TSC22D2, SLC25A21, MDH2, DNAJB9, SPAG4, DPM3, PDK4, ERN1, SLC67A1, IRF9, SP1, TMEM205, SDCBP, KLF8, RYBP, IGSF9, CELA1, SOX4, ADISSP, TSPAN8, ZFAT, FKBP1A, ITPA, XPR1, MTHFD1L, SLC38A2, FNDC3B, PRDM11, BAMBI, SLC14A2, MPIG6B, JUNB, AGMAT, PRTG, MGLL, PITRM1, DDC, LHFPL6, LACC1, TAF10, PTPRD, PSMA3, DMXL2, INPP4B, RAB11A, CAPN5, RAB30, MGST1, CBS, CYRIB, TNNI1, NDUFAB1, GARIN1A, CIAPIN1, MRPL2, TMEM256, ELMO1, KLF11, EPS8, THBS1, UGCG, ZNF34

Column: mmc3.xlsx-Mature_AC-Unnamed_0
Genes (660): MPZL2, SLC7A5, DHRS9, CFAP20DC, ADGB, TNFAIP8, SLC3A1, CST6, NDUFV1, LRRC23, DDAH2, ATG4C, PSME2, ACOD1, PTPRB, DHCR24, NDE1, RNF213, EFNA5, SLC38A3, UNKL, PDE5A, KCTD9, RASSF8, ACKR2, RHBDL2, BTG1, AARS1, PITRM1, RAB11FIP3, CFAP299, XPNPEP3, ZNF575, DDIT4, PHLDA3, SEC11C, ZEB2, KLF11, ACE2, ZBTB7B, CDH19, NET1, IRF9, GCHFR, EPHB1, SP100, GSTO1, GNG14, TBC1D9, PDGFD, EGLN3, HERC6, NMRAL1, EREG, MTMR12, IDH2, CES3, ATG9B, DHX58, KANK1, DENND2B, GTSE1, FLRT3, ALDH2, PALLD, LRFN4, WNT9A, PLIN2, IL17RD, MBL2, RND3, SFN, WDFY3, ZFPM2, CCND2, PROS1, DGKD, MVD, PRR15L, GAL3ST1, ISG20, SPATA20, OAF, IL34, PDE11A, NR3C1, AMDHD2, GIT2, TMEM185A, AK7, NEBL, TNFRSF12A, FABP6, SPAG4, TXN, SRSF5, PSCA, PIM3, BAMBI, FCHSD2, NKIRAS1, ABHD12, IER2, TNIP3, PRSS12, IL1A, MNMIP1, NFKBIA, SRGN, CGNL1, ZHX2, MSMO1, ETS2, NCOA3, TRIM69, SH3BP5, FMO5, RCN1, GCLM, TOX, SPCS2, NOCT, PDIA6, MUC13, HYAL1, RAB30, GSTP1, ABCC1, PRKAA2, GJB3, OASL, PFKP, SLC7A1, ABCC5, ABHD6, ZFHX3, DNAJB9, FGF14, SLC23A2, TPPP, PLAC8, NETO2, REC114, SYVN1, SLC51A, IFI44, MSC, UVRAG, CES1, KRT18, DDIT3, PLSCR5, WFS1, ENPP3, MEGF9, SCNN1A, SSBP3, RESF1, EPB41L2, GNAI1, AKR1B1, AQP8, MAFF, SCIN, GTSF1, CYP27A1, ANKRD37, SLC39A4, WSB1, PTGR1, NSFL1C, RAPGEF4, STAT1, FLACC1, SHROOM3, LAMC2, UXS1, EVA1A, IFIH1, KLHDC7A, FAT2, CLIC5, DENND5B, SOCS1, RPS6KA1, PTGER3, TMPRSS4, CCNYL1, SPTAN1, DMGDH, ERGIC1, ARL13B, IL38, CATIP, MAF, ANXA3, CHN2, MGST1, HACD3, TSKU, RTP4, RNF122, SEMA7A, EIF2B4, SIAH1, HERPUD1, NFIL3, S100G, ERN1, HK2, NUCB2, NEDD9, TNFAIP3, KRT75, BBOF1, SQLE, DMBT1, CMTM4, PLAUR, DUSP3, UNC80, IER3, ZER1, TRPV6, DCUN1D3, GJB5, IFIT3, CEBPB, SOCS3, CLPX, COL28A1, SLCO1C1, LRRC8B, CASZ1, FDFT1, SLC26A3, RBBP6, CITED2, CEMIP2, CTSK, PAQR5, NKPD1, PPARG, SIGLEC1, TMIE, DNAJC5B, SRXN1, ASB11, LGALS4, EIF4EBP1, PTGIS, SOX9, TPT1, RUNX1, CRIP1, SORD, DCDC2, TNS4, NASP, PCK2, EIF1, IGSF3, PPBP, DUSP1, LAMA3, GOT1, NLGN1, DAP, ANKRD65, SVIL, ATF3, CEMIP, HERC5, PPP1R10, EPHX4, ACSS2, TTC21A, SEC23B, LGALS9, TJP2, DOCK5, PML, SEC61A1, ENSA, ENPP2, APOA4, DNAJB11, IP6K3, RDX, VDR, TMCC3, SRF, SIPA1L2, CHSY3, NAMPT, SGMS2, PDE1B, PCSK5, SHISA5, ELMOD3, RPS5, IRS2, COMMD7, IYD, AIFM2, CCN1, CDKL5, CRELD2, DEFB1, AKAP6, LGALS8, SESTD1, CACNB2, ARFRP1, STXBP6, IFI44L, CREM, MAB21L3, MSRB3, ATXN1, NQO1, SEPTIN9, TSC22D2, SDF2L1, MUC1, PATL1, AREG, ABHD4, DDB2, USP18, PLAGL2, KRT5, PLCD1, DCST1, RASL11A, VCL, SMPD3, SPRED1, AADAC, MDFI, PBX3, FBXL7, AMD1, REC8, MS4A13, RNF186, CRIP2, ARL6IP5, LAPTM4B, SLC11A2, LPAR1, ATF4, NRG1, NFKBIZ, RRAGD, PSD4, PGM1, FGD6, SLC51B, TUBD1, THSD7B, GOT2, IFI35, ERRFI1, PLLP, DLG2, CADM1, FUS, RGS9, PPP1R9A, SLC13A1, TWF1, KLHL15, LACC1, FAM3B, MACROD2, CARNS1, GSR, RAB3B, DNAJC22, CTTNBP2NL, SLC25A1, FUT2, FILIP1L, SLC25A40, KLF4, RDH12, CIP2A, GPR37, MOV10, MORC1, TBCE, ZFYVE9, ALAD, CRACD, TSPAN5, RUBCN, EPB42, PPP1R21, ZFP36, TM4SF20, STX11, SELENOS, HTR3A, NAP1L1, JADE2, CALHM2, TMEM256, CCDC141, CEBPD, CBS, CLDN11, BLVRB, CHAF1B, DUSP4, GNA14, TRIM16, CALR, SPC24, EPHX2, SPATA17, SLC4A4, CERS3, GPX2, PRKAB2, CISD3, AGRN, SP110, ST3GAL4, DECR1, PITPNC1, BIRC3, ODAD4, TUBB6, PSD3, TGM2, CCDC180, EPB41, ADGRV1, HYOU1, NECTIN3, HSH2D, SIK2, SLC14A2, PLK2, TMC1, CD80, GJB4, CA3, B4GALNT1, RAC2, GLRX, PEX6, NFYB, JUN, CHCHD6, ARRB1, LRMDA, HSP90B1, UBA7, CDPF1, MTMR2, USP2, KLF12, PRM3, PDZK1IP1, HTR7, FUT9, MYO18A, GUCA2B, SLC16A9, PLAU, TEX14, UNC93A, NDRG2, FDXR, SLC6A4, ALDH9A1, MYLIP, ALDH1A1, NXPE4, EMC9, RNASEL, ABCC3, TENT5C, SH3RF2, GLT1D1, ADAMTS1, NOX1, SIRT1, KAT14, PDIA3, UGT8, KCNMB4, HSD11B2, MANF, TNFSF15, HDAC9, FOS, SEMA6D, ACOX2, MYBPC3, PLAAT3, ALDH7A1, SMPDL3A, AGMAT, THBD, EPN3, SLC38A2, SETBP1, EGR2, ATF7IP2, VLDLR, EPHA2, GRIN2B, SMIM20, ACAT2, GAL3ST2, LDLR, CNP, PAQR3, F2R, APOB, IKZF2, XBP1, CCND3, TRIM14, MDGA2, METTL4, ABTB2, RIOK1, HES1, RGS7, SEMA3D, GPM6A, NQO2, EFNB2, TENM2, GDF15, DISP1, CHST2, TMEM44, ACSF2, ZC2HC1B, LTA4H, ERO1A, SUSD3, SNX25, RIGI, FABP7, EDA2R, TXNDC11, TRIB3, ZKSCAN2, TTN, CAVIN1, VWA3B, MLN, FMNL2, EGR1, ABCA4, AKR1B10, BMP5, SEPTIN8, PCF11, MEX3D, NR4A1, MIER3, USP50, GNPDA1, IL37, DAB2, CDA, FAM177B, TMEM116, FHL2, DYNLT2, POC5, APOM, SEC24D, CA1, PLPP3, SPIRE2, HBEGF, GPCPD1, MMP28, ANPEP, BTG2, XAF1, RSAD2, LMAN1, HOMER1, CHD5, GPR65, JAG1, ZBTB7C, JUNB, USP40, MX1, EEIG1, MKNK2, GM2A, NT5E, HSPA5, BNIP5, ERGIC2, PHTF2, GSDMD, IFRD1, FMO1, HYAL2, SOWAHA, ST6GAL2, MCRIP2, TRIB1, GOLPH3L, TUBB2A, ITGB6, MAFB, NEK2, CAPN5, MTHFD2, CMPK2, UBE2L6, G6PD, SLC8A3, DNAJC3, TGIF1, FICD, IFIT5, RRP15, PIR, PHLDA1, HIGD1A, ROBO1, TRAPPC6A, HSD17B13, USP35, ARID3A, TMEM245, ME1, DUSP2, PLA2G3, CKS2, CCL5, MGST3, EIF2AK2, MPIG6B, KATNB1, CAPG, EEF1B2, ASXL1, CAPNS1, TMEM220, CTH, SDCBP, PDLIM1, MROH2A, CBR3, IAPP

Column: mmc3.xlsx-BEST4-Unnamed_0
Genes (313): NR4A3, SFRP5, CA2, HEY1, ITPKC, GLIPR2, UBA7, OASL, CADM1, XAF1, PLAT, ADORA2B, SLC12A7, TXN, ARL6IP5, DHX58, GSTP1, MYOF, SAMD9, GALNT6, AGRN, ZFP36, B4GALNT1, SNRK, CACNB2, PABPC1, PTGR1, DDB2, GRIP1, CEMIP, DYDC1, CDA, FN1, PSMB8, PARP16, RDX, GDF15, PRSS12, TSPAN1, APOBEC3A, PDE4B, SS18, JUNB, ANGPTL4, AIFM2, NREP, JPT1, OBSL1, CA1, CYSRT1, PDZRN3, EIF2AK2, BIRC3, KLB, SCNN1A, CCL20, DHRS11, SCN2A, OTOP2, TCN2, CRIP1, SOX5, RRAGD, ALDH2, BIRC5, DDIT3, DENND5B, S100A8, PUS7L, PTGES, CYP4B1, HERC6, PRDX5, HERC5, GLRX, RND3, FABP7, SOD1, BTG2, HSH2D, IRF1, LIMCH1, IL13RA1, CTSZ, PARP10, IFIT2, GPNMB, USP36, CXCL9, MMP16, VWA7, IFI35, TMEM160, PDGFD, EPHX4, PLEKHS1, TAGLN2, PRCD, KCNMA1, TMEM35A, RASL11A, DDAH2, RPS7, EMC9, APIP, STARD5, SP110, NANS, OAF, ASPM, TALDO1, FAM25A, ADAMTSL5, RPS6KA1, THRB, GALNT13, TUBB6, PLA2G10, UBE2L6, SLC51A, MAP7D3, LGALS3, ITGB1BP1, PLAU, GREB1L, ABLIM3, BLVRB, ANKRD29, GNG12, CDC26, RGS9, SLC6A14, TMEM265, SAMD9L, NAV3, MFSD6, RESF1, NHERF1, IFIT5, TIMP2, SLC6A9, MACROD2, ATP2A3, DPEP1, RNLS, ROBO1, IDO1, RTP4, MCC, NAGA, GSDMD, KHDRBS2, SH3BP2, NAV2, KCNIP4, RALYL, FCGBP, IGFBP5, TRPM6, DUSP1, TNFAIP3, PITPNC1, YDJC, CA4, EFCAB7, SERPINB5, OCIAD2, S100A6, ZNFX1, TFRC, PLCB4, GPX2, SRXN1, NTM, HBEGF, ALDH1A1, PRXL2A, ABCB6, IL33, ARRDC1, FBXO27, NOXA1, EFNA1, H1-2, SPECC1, ARPP21, ABCC3, IL32, SH3PXD2A, KLF11, PRKCI, CLIC4, IFI44, NFIL3, PSCA, KLK15, TRIB1, BBC3, NBDY, TOX, PCF11, LGALS9, PCLO, CLIC1, SHISA5, EGR1, JUN, PDLIM4, TWF1, MRPS17, MSRB3, AGR3, DNM3, FOS, APOBEC1, USP18, PRSS23, RPS5, DEFB1, FAS, LPCAT4, REG3G, SNCG, PLAC8, RPRD1A, GPC6, GSTO1, BNIP3, AKR1B10, IRF9, HSD17B2, CFAP70, PLEKHB2, RAC1, SLCO4C1, PIK3C2G, SFN, PIGR, AGR2, CAPG, CEACAM1, ZNHIT3, ZG16, EPB41L2, ASB4, LAMC2, TRDN, TPPP, HPD, SPMIP8, RIGI, ST3GAL1, TFF3, MNDA, WARS1, CDH7, SCPEP1, SLC16A3, PIR, IFIT3, QPRT, CBX5, ARHGAP44, HSD11B2, TAX1BP3, GCLM, DUOX2, GUCA2A, SNX7, NR4A1, FBXL7, CAPN5, TUFT1, IFI44L, NSFL1C, KCNT2, RNASE4, SQSTM1, CD44, PCLAF, UBD, NFKBIA, TMEM256, FABP6, AOC1, TSPAN8, S100A14, ATF3, TSKU, TXNRD1, PRDX1, EPSTI1, ANXA8, ATRNL1, S100P, G0S2, MDGA2, RCBTB2, AREG, SPATS2L, PLAAT3, NR4A2, MUC12, PSMB9, CISD3, CSRP2, ACP2, CLMP, MX1, RSAD2, FKBP2, MALT1, MKRN1

Column: mmc3.xlsx-Goblet_cells-Unnamed_0
Genes (139): SLC6A14, CES1, PIWIL2, PRAP1, TFF2, CA7, MDK, PLIN2, ETV3, NRG1, ATAD2, EPSTI1, CFAP70, EGLN3, OASL, BIRC3, S100A9, CENPE, CCNB1, KCNMB2, TXN2, ACTA1, HMMR, GMNN, CENPF, SCIN, CA1, PLAC8, NCKAP5, TAC1, LAMA3, MARCHF3, FETUB, CCL22, LTBP1, SYTL2, RTP4, GUCA2A, HSD17B11, PID1, CCN1, PLAU, FRMD3, BCL2L11, BICDL1, DTNA, BCAS1, TFF1, IFT81, CLIC4, DCDC2, TMEM97, NFKBIZ, PDK4, KDELR3, ETV6, SLC2A10, TIMP3, AFF3, LIMCH1, ACSL4, HDAC9, BMP2, NAV3, RGCC, MX1, TM4SF5, AKR1B10, GALNT13, PLPPR1, ANPEP, CACNA2D1, DTYMK, ETS2, SDCBP, SGK1, PPP1R1C, CD74, GUCA2B, ALDH2, TANC2, FOXA2, RTN4, SCPEP1, SLC35C1, TFRC, ALDH1A1, KCNB2, CDKN3, APOA1, CD40, NSFL1C, S100A8, OLFM4, TWF1, IFI44L, DENND5B, SYTL3, TPX2, PDZD2, TRPM6, CATSPERZ, SORD, FSBP, WFDC2, GSTP1, STMN1, RPS5, TMEM256, NTM, SP110, IL12RB2, CCL5, MUCL3, GCNT2, TOX3, UBE2C, S100P, KIF26B, ROBO2, ZFP36L2, ABTB2, OPTC, ZG16, FABP7, CA4, CNN3, KLHL32, MKI67, STK10, OLFML2A, REG3G, PIGR, IFIT5, HS6ST3, LONRF1, HERC6, S100A12, CKS2

Column: mmc3.xlsx-EEC_CHGB-Unnamed_0
Genes (26): RFLNA, ZNF804B, NMU, H1-2, GNG11, APOA1, RPS5, CYTL1, PDK4, NCAM1, EGLN3, TTR, GCNT3, RASD1, DEFB1, TF, SPINK1, MYL10, SPINK4, ANGPTL4, CCNO, FCGBP, APOA4, STMN2, FGF13, NEGR1

Column: mmc3.xlsx-EEC_PYY-Unnamed_0
Genes (41): FGF14, TYROBP, QKI, SRGN, PID1, CA1, ST6GALNAC5, LGALS1, GHRL, ELAVL4, UBE2C, MLN, DACH1, CDC20, PTGS2, SLC6A14, NTS, PDZD2, PDE10A, SST, TENM3, EPS8, MPEG1, ABCA1, CDKN3, CD74, MDK, AIF1, BCL2A1, DMBT1, TOP2A, BTBD17, PPY, SPINK1, RUNX1, CENPF, ASPM, PDE1C, TAC1, UCN3, STMN1

Column: mmc6.xlsx-Feuil1-Gene_Name
Genes (19): SOX9, RIGI, OASL, HES1, AQP8, TOP1, CA2, ATP5F1B, BEST4, LGR5, PIGR, DMBT1, OTOP2, PLAC8, CA7, CA1, ALDH1A1, CFTR, SLC51B
